Paper: PMC6356159
Source: Rummagene, which extracts columns of genes from supplementary tables. Genes are given as human symbols even where the study used another organism, and not in the table's order.

Column: FEB4-9-384.nxml--GeoT; FEB4-9-384.nxml--G825_6
Caption: GeoT CGTase showed higher turnover numbers for the cyclization reaction to synthesize CD6 to CD1**2**  Michaelis–Menten kinetics of the cyclization reaction of the GeoT and the G825‐6 CGTase. K m and k cat values for the synthesis of CD6 to CD12. Data were analyzed by non‐linear regression. N = 3 ± standard errorCD6CD7CD8CD9CD10CD11CD12
Genes (5): CD7, CD6, MME, CD8A, CD9
